Paper: PMC12731238
Gene lists read by software from the paper's tables and supplementary files (Rummagene). Names were converted to human gene symbols, whatever the organism studied; row order is not kept.

Column: biomolecules-15-01664.nxml-Table_2-ID
Genes (7): COL11A2, CPE, GPX7, MAGEA3, MAGEA6, MSMO1, SGMS2
